Paper: PMC7405355
Gene lists read by software from the paper's tables and supplementary files (Rummagene). Names were converted to human gene symbols, whatever the organism studied; row order is not kept.

Column: 12935_2020_1472_MOESM3_ESM.docx-0-id
Caption: PHR to screened 17 survival related genes among the differentially expressed genes (Additional file **3**)  Additional file 3: Table S3. Univariate Cox PHR of the differentially expressed genes
Genes (17): TCEAL7, ABCC9, GDF6, NUDT10, SELP, DDR2, PABPC5, KCNT2, CDH2, PLA2G5, RBMS3, AMHR2, AARD, CYP1B1, LRCH2, CPA3, ADAMTS8
